Paper: PMC13612556
Source: Rummagene, which extracts columns of genes from supplementary tables. Genes are given as human symbols even where the study used another organism, and not in the table's order.

Column: 41419_2026_9042_MOESM1_ESM.docx-1-Targets
Genes (16): MRC1, CD68, IRF1, PRF1, MYC, PECAM1, STAT1, AREG, CD8A, CXCL9, GZMB, SPP1, HBEGF, KRAS, EREG, CD74
